Source: Rummagene, which extracts columns of genes from supplementary tables. Genes are given as human symbols even where the study used another organism, and not in the table's order.

Genes (233): POU5F1B ZNF157 USF1 SP110 L3MBTL4 TOX2 ZNF609 ZNF25 DEAF1 OLIG2 JUN NFIC ATF7 ZFHX3 PBX1 NCOA1 ZNF319 HES7 RFX1 ZFPM2 ZNF774 DACH2 PITX2 ZNF324 PREB DMRTA1 THRA ZFP92 BHLHA15 ZMIZ2 ZNF335 BHLHE40 PURG ZNF385B ZBTB46 ZFP69B ZBTB43 ZNF540 PPARA NKX2-4 ZNF316 ZGPAT ZNF280D AFF3 ZIC3 ZSCAN30 TSC22D1 FOXP1 ZHX1 SETBP1 DLX6 DMRTA2 BMAL2 IRF5 ZNF658 ZNF713 ZNF699 FOXK2 GTF2IRD1 NFATC1 SOX9 NFIB ZNF846 ZNF641 ZBTB41 ZNF324B ZBTB20 LHX1 HEYL ZNF493 ZNF275 ZNF23 SMARCA1 ZNF672 FOXJ1 FOSL2 FOXD4 TADA2B NKX2-1 ZNF653 CSRNP1 ZFHX2 KIAA1549 SOX6 NR4A3 TSC22D3 ZNF599 ZNF487 ZBTB4 ZNF41 MEF2C ZNF793 CUX1 CAMTA1 ZNF415 PKNOX2 AFF2 BCL6 ZNF318 MTA3 TSC22D4 KLF12 NR2C2 ETS2 POU2F2 LMX1B NR3C2 SP9 BMAL1 ZNF445 KLF6 ZNF512B MEIS3 CC2D1A ZBTB6 ZNF490 PITX3 BARHL2 CCDC88A MYC RFX2 AHRR HSF4 FOXA2 DLX1 KMT2C ZNF841 NPAS2 ZNF697 ZBTB47 ZGLP1 ZIC1 BARHL1 CSRNP3 ZNF853 VDR NFIX ZNF398 PRDM10 FOXJ2 ARNT2 ZHX3 MSX1 MNT FERD3L ZNF630 MYT1L IRF1 ZSCAN18 ZFP41 TERF2 ZNF341 ZBTB8B ZNF555 RFX3 MECP2 HIVEP3 ZNF18 STAT2 LMX1A ZBTB7C PRDM12 TBX6 KLF8 ARX KLF7 RERE FOXP2 ARID4A ZMIZ1 LRRFIP2 FOXO6 GLIS3 ZNF521 SOX4 GTF2IRD2B CAMTA2 ZNF34 STAT3 NPAS3 ZNF704 ZIC2 YBX2 ZNF821 POU6F2 ZNF396 TSHZ2 ZNF382 DLX2 DLX5 HIVEP2 AFF4 SIM2 ZNF627 NFIA STAT5A CSRNP2 USF2 NFE2L3 GON4L SOX15 ZNF248 RORC MXI1 HEY1 FOXA1 SOX5 BHLHE41 NR4A2 TUB ZXDB MBD1 ZNF585A TULP4 ZFHX4 MAFK CSDC2 CREB5 TFAP2E MESP1 ZHX2 ID3 ZNF446 HLF POU6F1 FOXJ3 MAEL ZNF575 SP140 MEF2D JAZF1 ZNF454 ZBTB38
Column: mmc4.xlsx-TF-Supplementary_Table_3_Transcription_factors_upregulated_in_Immature_Neuronal_grafts
Caption: comparison identified 233 transcription factors potentially involved in the development of mature dopaminergic populations (**Table S3**)  Table S3: Transcription Factors Upregulated in Immature Neuronal Grafts

Genes (748): SAMD14 PRKCA RND2 GFRA3 FOLR1 POU4F2 TENM2 JUN NYAP2 HSPB1 PSD FZD3 LRP4 CAMK1 BCL11A GOLGA2 SEMA3D INPP5F CSPG4 UBB KIDINS220 MTR ITSN2 ABL2 MAP1S DRAXIN SFRP1 NGFR FLRT3 PREX1 MAPT L1CAM STMN2 ITPR1 ARX MYO7A NEFM TRIM32 P3H1 NTM CD248 TSHR APC SSH2 LAMB2 MANF NOG SYT3 TRPC5 NFATC4 PAQR3 PCDH15 CUL4B FLRT1 TNR SRGAP2 RHOA ITGA3 MAP4 ACP2 LINGO1 TRAK2 ISLR2 HSPA5 CAMSAP3 RUFY3 ZEB2 SGK1 SPOCK1 BMP7 NCAM1 ACTR2 GOLGA4 FRMD7 MYOT EVL WDR5 SEMA3B CDH23 TENM3 NEURL1 EPHA8 MMP2 CELSR3 CAPZB GFRA1 NRN1 DIXDC1 PCP4 SLITRK3 RBPJ HDAC2 KIF3A CASK CAPRIN2 TUBB2B WNT7B ARHGEF28 EEF1A1 NRP2 CDC50A MAPK8IP3 NEK3 MAP2 MCF2 FGF8 CNTN5 NLGN3 PRKG2 SERPINE2 PREX2 ACHE EPHA6 NTN1 RET ATP2B2 NGB ARHGAP44 SPIRE1 FGFR1 XK FGFR3 AGT PTPRZ1 SFRP2 CTNNB1 SIRT1 NDRG4 CLU THOC2 SERPINF1 CNTN2 KDM1A ALS2 CASP6 EGR2 RBFOX2 EFNA5 RASGRF1 STMN3 HNRNPK NME1 EZH2 PTPRM BICD2 FOXB1 CDKL5 KIF20B GAS7 CFL1 PACSIN1 OCM BEX1 FXN GPRC5B NLGN1 STX3 NTF3 ITGB1 BMP4 RIT2 CTNND2 CDH4 EFHD1 STMN1 SEC24B DCC FOXG1 LRP6 LLPH LRRC7 BCL11B CYYR1 PDLIM5 LGI1 NUMB JADE2 NDEL1 BMP5 MEF2C CDC42 FKBP1B DCDC2 GSK3A CRTAC1 SH3GLB1 PPP3CA KLF7 NIN RELN STRN PITPNA EFNB3 IGF1R ATL1 CAMK2B NEO1 EPHA7 MDM2 ERBB2 SDC2 PLXNA2 AURKA PLXNC1 SMO GPM6B FRYL GORASP1 CHRNA3 RAB8A ABLIM1 VIM CHL1 SYT17 DRD2 AKAP5 WNT5A PRAF2 CUX1 RANBP1 TRAPPC4 DTNBP1 KLK6 SDK1 NTRK3 DYNLT1 WASL ITGA4 CD38 EPHB4 CNTN4 ARFGEF1 NEFL CECR2 STXBP1 PHOX2B IKBKB FAT3 TMEM106B NLGN2 KIF5A CYTH2 LPAR3 MAP6 BSG PPP1R9B HGF STK26 MAP1A EFNA3 CLIC5 LMX1A CCDC88A JAK2 TNIK POU3F2 LHFPL5 LIF PTBP1 NR4A2 LRP8 CTHRC1 OLFML3 HOXA2 FBXO7 CBX6 ETV4 PRTG HAP1 NRP1 NR4A3 UNC5D NEUROG2 SKIL NEDD4 EP300 KLHL1 KANK1 CDK5R1 VAPA GBX1 WNT7A ITSN1 MYH10 WDR36 ZIC2 BAIAP2 UNC5C APBB1 DSCAM VSTM2L RAP2A CLASP2 TRIM67 NUMBL SHTN1 APOE DICER1 COL25A1 IFT20 ACSL4 CACNG7 UNC5A MICALL2 RAPGEF1 NSMF IST1 NF1 CHAT WASF1 NEUROG3 NEFH HSP90AA1 RAPGEF2 ISL2 ADAM10 DLG4 DVL1 MNX1 ZFP30 ACTR3 APP SPART RTN4R KALRN TMEM108 SNAP91 SCARB2 BTG2 EPHB6 ALK CAMK2A STXBP5 ROCK1 BRSK2 CIB1 CNTN6 LRRC4C POSTN OPHN1 RGMA DPYSL5 BCL2 SYNE1 NFIB AGRN SCN1B FIG4 PLAA EPHB3 PRKG1 PRICKLE2 GPRIN1 VCL APOA1 ITGA1 SEMA4F KIF13B B4GALT5 DLEC1 NFASC SMAD4 CSMD3 YWHAH TBX6 NKX2-8 PTPRD TRIM46 NCS1 AP2A1 GRIN1 SEMA6C LZTS3 LMTK2 PPP2R5B ZSWIM4 LRP1 PRDM12 UNC13A THY1 PLXNB3 PAK4 KIRREL3 FOXO6 ALMS1 NTRK2 ARF6 TNFRSF21 GRID2 DMD PMP22 NTNG1 NKX2-1 LAMC1 ULK2 LLGL1 ID1 CNR1 BMPR2 EIF4G2 ALKBH1 MUL1 COBL PHGDH RGS2 SHANK1 PLK2 TRAK1 GRIP1 CCK ADARB1 GLI3 MYO16 DHFR CLMN VAX2 CRMP1 SETX ATXN10 EIF2AK4 MEGF8 EFNA4 VEGFA HERC1 MAP3K13 B2M PRDM8 ARHGAP35 ADGRB3 ADNP GAP43 CUX2 PAK2 MARK1 NRTN EPHA1 VASP RAC3 EMB MTOR MGLL PRRX1 RYK NRXN1 FLRT2 STMN4 GAS1 QDPR NECAP2 HECW1 ZSWIM6 NKX6-1 PPP1R9A PDZD7 IFRD1 NHERF1 EFNB1 UBE2V2 ARF1 FEZ1 SEMA5B CNTNAP1 FBXO31 SDC4 DOCK10 ANK3 DPYSL2 GPM6A SNX1 NPTX2 ADCY1 SEZ6 B4GAT1 RAB13 ZFP69B NPTN GDI1 NDNF SSH1 ROCK2 COLGALT2 GAK TSC1 ZSWIM8 MYCBP2 RIMS2 SEMA4B RPL24 LRP2 RAP1GAP2 PTEN CX3CL1 SNAP25 RAB3A HDAC6 DDX56 CAMK1D SLIT1 FOXA2 MYO3A AUTS2 CRKL EPHA3 DCLK1 MAPK9 FARP1 NR2E1 GBX2 RTN4 CREB3L2 SEMA3A DACT1 ADCY6 ETV1 ASAP1 NGEF CDK5 MECP2 RERE KIF3C PTPRG VLDLR FN1 RTN4RL2 SEMA4D DPYSL3 EPHA5 PTCH1 EEF2K BHLHE22 TSPAN2 WEE1 SEMA3F UST AHI1 NEXN ENC1 LAMA2 PTPN5 FOXP1 IL1RAP DCX NOTCH1 ADM MKS1 EPHA10 CPEB3 RPL4 RB1 MAP2K2 NFE2L2 NCK1 SEMA4G GNB5 SIPA1L1 NQO2 PALM SYT1 MAP4K4 FSTL4 BAG5 PRKCSH ALCAM PAK3 CPNE5 HEY1 RIMS1 ROBO3 PTPRO LPAR1 ADAMTS1 IL1RAPL1 NTRK1 UBE4B CHN1 HECW2 WNT3A UCHL1 EPHA4 ROBO1 GDPD5 ITM2C POU4F1 FOXD1 SEMA3E PQBP1 SH3GL2 PAX6 GFAP PLK5 C9orf72 SS18L1 APBB2 SS18L2 SLIT3 CYFIP2 LMTK1 METRN HOXA1 SEMA3G MAPK8IP2 NRCAM HES1 UGT8 BLOC1S3 CARM1 SHANK2 SHOX2 EGFR CPNE6 PARP6 CD44 FAT4 RAB35 LHX2 CHRNB2 PRMT3 XYLT1 SPTBN4 SHC1 CRABP2 HTR7 BOC FMR1 SLITRK5 KIF5C PSEN1 CACNA1A PLXNA3 LAMA1 ZFYVE27 STAU2 MINK1 PTPN11 GJA1 DVL3 SLC12A5 ATP8A2 IQGAP1 NCKAP1L CAPRIN1 ABI1 SEMA6D PRMT1 RASAL1 STMND1 NDN SEMA4A PTK2 PAFAH1B1 CREB1 TBC1D24 NPTX1 CELSR2 LHX1 AMIGO1 KNDC1 NYAP1 CXCL12 PIP5K1C CDH2 EPHA2 ADGRV1 ACAP3 VEPH1 NEGR1 GLI2 TUBB3 MAGI2 FBXW8 ATXN2 DST DAG1 PTK7 STK24 NEDD4L NCKAP1 CTTN PRKCZ OMG TSKU CRP RIOX2 BMPR1B FGF13 LGALS1 CNTNAP2 BRSK1 ACSL6 TAOK2 LIMK1 NPTXR SRF SLITRK4 SSH3 ATCAY CTNNA2 CDC20 INPP5J DLX5 MAP1B MAPK6 INPPL1 GIT1 NRK NCDN GRIN3A SERPINI1 CAMSAP2 LZTS1 EPHB1 DSCAML1 CNTN1 SLC39A12 SLIT2 UHMK1 RAPH1 DNM3 PLXNB1 OLFM1 PLP1 HSP90AB1 PLXNA1 LYN ZPR1 CXCR4 CNP SKOR2 RAPGEF4 GATA3 DAB2IP THBS4 NREP SYT2 CAMSAP1 PIWIL4 GRB7 FRY SYT4 CRTC1 LHX4 MOV10 MAPKAPK5 SLC9A6 SHANK3 SEMA6B VAX1 ATF1
Column: mmc5.xlsx-Guidance_Pathways-Supplementary_Table_4_Axon_guidance_cues_and_receptors_upregulated_in_Immature_Neuronal_grafts
Caption: dopaminergic populations (Table S3), and 751 genes coding for axon guidance cues and receptors (**Table S4**)  Table S4: Axon Guidance Cues and Receptors Upregulated in Immature Neuronal Grafts

Paper: PMC6895727
